Paper: PMC12478880
Source: Rummagene, which extracts columns of genes from supplementary tables. Genes are given as human symbols even where the study used another organism, and not in the table's order.

Column: ppat.1013516.s012.docx-0-Target
Genes (8): GAPDH IFNB1 IL6 RPS11 IFNL1 ISG15 IFIT1 TNFAIP3
